Paper: PMC12875863
Gene lists read by software from the paper's tables and supplementary files (Rummagene). Names were converted to human gene symbols, whatever the organism studied; row order is not kept.

Column: 41375_2025_2842_MOESM2_ESM.pdf-6-NAME
Genes (7): BTK, DHFR, DHODH, ERBB2, INS, MAPK14, VDR

Column: 41375_2025_2842_MOESM2_ESM.pdf-10-XIAP
Genes (14): ABL1, BCL2, BCL2L1, CDK1, CDK7, FNTA, H2AX, JAK2, MAP2K1, MCL1, MTOR, PIK3CA, XIAP, XPO1
